Paper: PMC10166913
Source: Rummagene, which extracts columns of genes from supplementary tables. Genes are given as human symbols even where the study used another organism, and not in the table's order.

Column: CAM4-12-9332.nxml--Genes_events
Caption: KDM5A (p = 0.022) mutations were significantly more frequent in s‐AML (Table 7, Figure **8**)  Differences of gene mutation status between s‐AML and AML, TP53, U2AF1, SRSF2, KDM5A mutations status showed significant difference between s‐AML and AMLTET2MutationGATA2ASXL1FLT3TP53U2AF1SRSF2NRASDNMT3AIDH2EZH2MUC16NPM1IDH1KDM5ABCORL1SH2B3CEBPA
Genes (12): ASXL1, CEBPA, DNMT3A, FLT3, GATA2, IDH1, NPM1, NRAS, SH2B3, SRSF2, TET2, TP53

Column: CAM4-12-9332.nxml--Genes
Genes (18): ASXL1, BCORL1, CEBPA, DNMT3A, EZH2, FLT3, GATA2, IDH1, IDH2, KDM5A, MUC16, NPM1, NRAS, SH2B3, SRSF2, TET2, TP53, U2AF1
